Source: Rummagene, which extracts columns of genes from supplementary tables. Genes are given as human symbols even where the study used another organism, and not in the table's order.

Genes (10): ARID1A, CDKN2A, IMP3, L1CAM, MLH1, MSH2, MSH6, PMS2, PTEN, TP53
Column: 428_2017_Article_2289.nxml--Antibody
Caption: of the four TMA blocks and the corresponding whole slides of the hysterectomy, using **1**  Antibodies used in this studyERPRMLH1PMS2MSH2MSH6PTENIMP3β-CateninL1CAMKi-67ARID1AStathminP53P16

Paper: PMC5887002
